Gene lists read by software from the paper's tables and supplementary files (Rummagene). Names were converted to human gene symbols, whatever the organism studied; row order is not kept.

Genes (12): EBF2 HLA-DPB1 HLA-DQA1 HLA-DRB1 HLA-DRB5 ITGB8 MICA MICB PJA2 TRANK1 UNC5D USP17L10
Column: pone.0099424.pdf-0-Closest

Paper: PMC4049842
